Source: Rummagene, which extracts columns of genes from supplementary tables. Genes are given as human symbols even where the study used another organism, and not in the table's order.

Genes (5): CAT, GAA, SERPINA1, TAT, TSHZ1
Column: 299_2026_3727_MOESM1_ESM.pdf-0-Underrepresented_codon

Paper: PMC12852254
